Paper: PMC10647168
Gene lists read by software from the paper's tables and supplementary files (Rummagene). Names were converted to human gene symbols, whatever the organism studied; row order is not kept.

Column: 40164_2023_Article_457.nxml--Location
Genes (6): CARM1, KEAP1, CYRIB, CMTM6, TRAF3, FLI1
